Paper: PMC4551945
Gene lists read by software from the paper's tables and supplementary files (Rummagene). Names were converted to human gene symbols, whatever the organism studied; row order is not kept.

Column: supp_gkv735_nar-03662-a-2014-File016.xlsx-Sheet1-Supplementary_Table_S4_List_of_the_regulated_genes_by_miR-944
Caption: SUPPLEMENTARY DATA
Genes (256): AADACL2, AASS, ABCA5, ACKR3, ACP3, ACSS1, ADGRG6, AMOT, ANKRD29, ANLN, APCDD1, APOBEC3B, ARHGDIB, ARHGEF26, ARPC1B, ASPM, ATAD2, ATAD5, AURKA, BBOX1, BCL11A, BIRC3, BIRC5, BRIP1, BUB1B, C9orf72, CAVIN2, CCDC169, CCDC88A, CCN2, CCNA2, CCNB2, CD36, CDC14A, CDC25C, CDK1, CDK6, CDKN1C, CDT1, CENPE, CENPK, CENPQ, CENPU, CEP55, CHST12, CLDN7, CLDN8, CLEC2B, CLU, CMTM7, COL12A1, CPA4, CPAP, CTNNAL1, CXCL14, CYP4B1, DAPL1, DDIAS, DDX60, DHRS13, DIAPH3, DIPK1A, DKK1, DLGAP5, DNER, DOCK8, DSCC1, DSG1, DST, DSTN, DTL, DUSP4, DYRK3, EDN1, EFEMP1, ENDOU, EPHA4, EPS8, EPSTI1, ERO1A, ERP27, ESPL1, ESR1, FAABTP, FAM111A, FAM162A, FANCB, FANCI, FBXO32, FOXJ2, FRMD4A, FTH1, GABPB1, GALM, GAS1, GBP1, GDF15, GDPD2, GFPT1, GIGYF2, GINS2, GPR137C, GPR15LG, GRB14, GTPBP2, HECTD2, HEG1, HERC6, HLF, HSD17B6, IER3, IFFO2, IFI44, IFI44L, IFIT1, IFIT2, IFIT3, IFITM1, IFNGR1, IGFBP3, IL1B, ING1, ITM2A, ITPRIP, KIF18B, KIF4A, KLHL36, KLRG2, KNL1, KNTC1, KRT1, KRT13, KRT15, KRT4, KRT77, LARP6, LFNG, LHFPL2, LMNB1, LOC389831, LOX, LY6D, MAD2L1, MAFB, MAP3K20, MAP7D2, MCAM, MCM10, MCM4, MFAP5, MLLT3, MND1, MOB3B, MSRB1, MT1E, MT1F, MT1H, MUC17, MX1, MXD4, MYCL, MYLIP, NALF2, NCAPG, NRK, NTN4, NYNRIN, ORC6, OSBPL5, OTUD1, P2RX7, P2RY2, PBK, PBX1, PCLAF, PDPN, PDZK1IP1, PGM2L1, PLA2G4A, PLBD1, PLK4, PLLP, PPAT, PPM1L, PPP2R2B, PPP2R5A, PRC1, PRICKLE1, PRIM2, PRR11, PYDC1, PYGO1, QPCT, RAB27A, RAD51AP1, RBL1, REPS1, RGS16, RMI2, RNASE4, RNF150, RPL3L, RRM2, RYR1, S100P, SACK1D, SAMD9, SCARA3, SEMA6D, SFTA2, SFXN5, SGO2, SHCBP1, SKP2, SLC1A3, SLC27A2, SLC2A5, SLC5A3, SLC6A8, SLFN12, SMPDL3A, SOX6, SP110, SPACA9, SPARC, SPINK6, SPTLC3, ST3GAL5, STEAP4, STK17B, STXBP6, SYNPO2, SYTL4, TCF4, TCFL5, TGFBR3, TK1, TMEM200A, TMT1A, TNFSF10, TRIM2, TRIP13, TRPM1, UACA, UHRF1, UNC5B, VEGFA, VSNL1, WDR76, WNK3, WNT3, WNT4, XAF1, ZBED2, ZGRF1, ZWINT

Column: supp_gkv735_nar-03662-a-2014-File014.xlsx-Sheet1-Supplemental_Table_S2_Sequences_of_siRNAs
Caption: SUPPLEMENTARY DATA
Genes (9): DGCR8, DROSHA, MAPK1, PRPF8, SNRNP70, TFAP2A, TFAP2C, TP63, U2AF2
